Paper: PMC11251917
Gene lists read by software from the paper's tables and supplementary files (Rummagene). Names were converted to human gene symbols, whatever the organism studied; row order is not kept.

Column: fmed-11-1432275.nxml-Table_2-Outcome
Genes (5): CCL27 CXCL9 IL2 IL5 IL7
